Paper: PMC12289034
Source: Rummagene, which extracts columns of genes from supplementary tables. Genes are given as human symbols even where the study used another organism, and not in the table's order.

Column: ppat.1013122.s011.xlsx-Plate_layout-Unnamed_6
Genes (6): ACKR2 ATP5PF C6 CLIC1 HMX1 TWF1
